Paper: PMC11223452
Gene lists read by software from the paper's tables and supplementary files (Rummagene). Names were converted to human gene symbols, whatever the organism studied; row order is not kept.

Column: 40104_2024_1049_MOESM1_ESM.xlsx-Table_S5-Table_S5_Differentially_expressed_genes_profiles_between_D21_and_D42_of_CC
Genes (362): ISM1, FDPS, COL4A5, RASAL3, PCDH11X, DOCK8, CCDC92B, RAB3IP, PLIN2, GRM7, HPX, NT5E, IMPG2, NRROS, GRAPL, TMEM200C, LSS, DHCR24, TMEM156, PMAIP1, BATF3, CX3CR1, TNFRSF18, CDC20, CRYBB1, TRIM63, PRPS2, GPCPD1, MICAL2, HPGD, SERPINF2, ABCA8, NMRK2, PROCA1, REDIC1, CRTAM, FHL1, CIART, CD3E, RGR, ZFAND5, ADGRG3, SESN1, RXFP3, FABP6, CCDC148, ADPRHL1, LMOD2, CSF3R, SLC25A33, PDK4, RUNX1, CIITA, IKZF1, PRKCB, MUSTN1, IKZF2, ERMN, TMPRSS11D, MYO1A, EDA2R, HTR3A, TMEM268, SLCO2A1, ARRDC2, MAPRE2, ARL14, GREM1, KCTD20, UMAD1, SH3BGRL2, USP6, ATP1B4, NDST4, RASSF5, MAP4K5, AKR1D1, HCK, IL2RB, CYP27C1, TGFB3, ACTC1, SC5D, SLC38A4, SERPINB1, CNTFR, EPCAM, CA9, LCA5L, IKZF3, BCO1, ITGB2, PPP1R27, IL18RAP, MYH15, CERS1, MB, NPM3, KEL, RASSF6, TRIM10, MYOC, PDE10A, C7, FOS, MELTF, CTSV, CD4, IFT43, ZBTB32, EMB, KLHL30, GLRA3, NPTX1, RASL10B, IL2RA, KRT9, GLUL, AQP1, TMEM164, SLITRK4, LONRF1, THSD7B, PHACTR3, IDI2, KCNC2, NECAB2, SLA, SOCS3, FGF23, DNAJA4, HCLS1, IL1R2, COL4A6, WNT9A, NOXO1, TMEM215, SPSB1, BCL11B, PRDM1, ANKRD9, CNTNAP5, CRB1, SLCO4C1, LGR5, SYNGR3, SLC7A4, TMEM233, SBK3, NCF2, LAPTM4B, ICOS, UTS2R, TAL2, FMO4, CD83, KBTBD12, CD8A, FOXO1, KIRREL3, LAG3, TARP, MUC2, BANK1, BFSP1, IRS2, NETO2, MYMK, ABRA, PLD4, ZAP70, PLA2R1, NLGN1, AMER3, WDCP, HES1, PRUNE2, KCNK3, IFRD1, SYTL1, DSG2, SYNDIG1, WDFY4, PARVB, TTC7A, SAMSN1, CEBPD, PDE4B, SPOCK3, ITK, ZNF831, KIF5C, IGF2BP3, AGMAT, UGP2, PPDPF, DUSP26, CNMD, DLK1, DNAJC6, FRMPD4, C5, BCL2A1, MMP7, CCL5, FKBP5, CHAC1, FYB1, CETP, MC5R, RUFY4, LCK, F5, LIME1, GPR132, BLK, TNFSF8, RAB44, CDH10, CD48, IL18BP, ERBB3, SLC43A2, PHGDH, TMEM171, ACOT11, SCG2, PROKR1, MYL10, UCP3, LRRN1, KLKB1, DYNLL2, FGF4, CA6, PTPN7, ROPN1L, CCDC3, TBX15, RASSF7, ARID5A, ADAM8, LHFPL5, ACKR5, LACTBL1, ART1, ADCYAP1R1, TXK, CD8B2, SLC2A6, TINAG, KCNN2, AOAH, P2RY1, CCL19, NLRC3, PLAAT1, TENM2, MYOZ2, MME, TTR, ANGPT1, GNAZ, SYTL3, CTLA4, PERM1, IGFBP4, STC1, SH2D1A, NR4A1, BCO2, MYO15A, PNPLA8, SASH3, ANKRD66, SLCO3A1, IKBKE, MYO7B, OGDHL, PRR15L, SCN2B, BHMT2, HDAC9, COQ10B, PITPNM3, MASP1, STC2, KLF15, CD2, SELPLG, ADGRG5, PTPRZ1, MAP10, MYADML2, DCSTAMP, FOXO3, RGS16, ASAH2, GALNT6, ZC3H12D, NKX2-3, GPR141, AMPD1, LRRC30, GPR174, CYP51A1, RIMBP2, SOBP, SH3BP5, C14orf180, CARD9, CMBL, NRG1, PRKAA2, KCNE3, PRF1, ACE, FKBP1B, PTPRC, FOXD3, HTR1E, CYBB, ACSM5, ACSM4, GADD45B, XRCC3, P2RY10, RGS1, HSD17B1, IL18R1, CD244, KCNA3, GRAP2, GRIA1, LRRC19, RILP, SCNN1A, C2CD4A, GDAP1, RGCC, FBXO32, PCDH8, FGF6, NPC1, MYO1F, GDF3, PTPN22, MATN2, CYTIP, STAT4, GCNT4, DEFB4A, TP63, MEGF10, PIF1, SMPD3, HSPB7, UPP2, PER2, SSTR1, ABCD2, SLC25A43

Column: 40104_2024_1049_MOESM1_ESM.xlsx-Table_S6-Table_S6_Differentially_expressed_genes_profiles_between_D21_and_D42_of_RR
Genes (399): ANKRD66, CD244, SH2D1B, XCL1, TMEM272, SERPINB1, PRKCB, COL4A6, KCNE3, TXK, PSTPIP2, MYMK, ANO4, MCOLN2, COL4A5, MATN2, F9, CST7, BBS5, APOF, IRF8, KLHDC8A, ACOD1, GATM, PROCR, TAP2, CRTAM, GBP7, ARRDC2, RYR2, KL, TRANK1, CYP51A1, STAP1, IFI6, SLC9A2, KNDC1, LHFPL5, TRAFD1, RGS1, PPDPF, BANK1, TAAR1, NUGGC, RASSF6, TIMP4, TCF7, OASL, NLRC3, SELPLG, NR1D1, DUSP26, EPSTI1, CD48, C1S, AQP1, CX3CR1, PLIN2, FABP9, ZAP70, FOXG1, ITGB2, H1-0, MATN1, BCL11B, CCL19, GFI1, LITAF, JAML, FYB1, CASR, STAT4, CD74, DBX2, SPNS3, ADCYAP1R1, ZC3H12D, SLC2A6, RASSF5, CFAP61, IRF1, RNF213, CMPK2, B2M, ETNK2, ART1, MMP13, PRPS2, GFI1B, EVI2B, DSG2, GZMK, GRIA1, DUSP6, CRB1, TCERG1L, IRF7, TMPRSS2, CD7, IL20RA, TRIM10, TTC29, IL21R, KEL, TARP, RUNX3, PTCH2, KCNH6, PML, ZNF366, TMEM123, GZMA, LY6E, ASB12, ELF3, TMPRSS11F, STOML1, PARP14, SOST, TPH1, TTC7A, MRAP, CERS1, SLC10A4, SLBP, ETV7, PAK1, MYL4, MITD1, NR1D2, DYNLT2, ADGRG5, SPIC, MGP, RGCC, SOCS1, SMPX, HTR1E, KLB, CXCL13, PITPNM3, PHF11, SNTB1, PARP12, SLC25A6, GREM1, IKZF3, NSDHL, GNLY, ZP1, TLR3, KRT10, AOAH, CETP, GCNT4, CR2, TINAG, C1R, ACKR4, LRRN1, TRPM1, WFIKKN2, CMBL, PLD4, SBK3, ALOX5AP, ARK2C, HSPH1, BEND4, RHAG, CCL17, CD3E, GABRB2, GNAZ, CD8A, GPR132, MME, PARP9, INSIG1, OMG, PATL2, CD2, MPZL3, HSD17B7, ITK, PKP1, PCDH8, HLA-DMA, INPPL1, PROKR1, CCR8, TAPBP, HCLS1, ERBB3, PADI2, PRF1, DCSTAMP, MCF2, REG1A, CD274, LCK, SKAP1, STAT1, KPNA7, MTTP, FSCN2, UBE2L6, EIF2AK2, BATF3, NODAL, FRMPD4, ACTC1, P2RX7, POU4F1, NIM1K, SAXO1, ISM1, RBFOX3, ATP10B, DRAM1, ZC3HAV1, CD180, TAP1, SYTL1, GBP1, LY96, EPB42, FMO4, IL7, IFIT5, GRAPL, CSF2RB, ANGPTL4, RASAL3, CDC20, LIPI, SNCA, RSPH3, CCDC3, TNIP3, CHAC1, MX1, MOV10, PROCA1, PTPN7, KCNA3, F5, PCDH12, APLNR, ASAH2, SPON2, ADAM19, SH3BGRL2, FDPS, RHPN1, MPEG1, ALOX5, TRIM25, CYTIP, CCL1, ASS1, ACOT11, SH2D2A, CCDC92B, KBTBD12, TOX, GUCY2D, IFITM5, SLA, PRIMA1, SLC4A8, NPM3, IL2RB, BCO1, DHX58, CFH, CCL26, LCP2, USP35, TRHDE, DHCR24, ADD2, MAPK10, MYO1A, CD3D, SOSTDC1, MELTF, SAMD9L, GHSR, ZNF831, IFI27L2, PTPN22, CD6, SMPD3, GPR174, PLIN1, TSPO2, PADI1, GLRA3, PLCXD1, TRABD2A, EOMES, EXOC3L4, BMP4, CALHM5, LCA5L, ELN, ALDH1A1, HFM1, SCN5A, ARHGEF1, LGALS2, MYC, ZNFX1, TNFSF13B, CHRM4, PPM1H, IFIH1, SCN2B, CALHM6, FIGNL2, IFNG, MYO1F, ANGPT1, NMI, CCL5, CNTF, DDX60, DMRT1, CIDEC, DTX3L, CD72, IL2RA, GDF11, TSHR, RSAD2, SNX22, MYH13, SPI1, TMEM163, NMRK2, BLK, SMIM11, XDH, THEMIS2, SLC27A6, SLC4A11, UBASH3A, BCL2L14, AGMAT, ZFAND2A, TPBG, JAK3, SQLE, TMIGD2, SSTR3, SLC25A29, ASCL4, CSMD1, IL17D, GJD2, UMAD1, P2RY10, NRIP2, SRXN1, ADPRHL1, MYO7A, IKZF1, SMCHD1, IER3, NECAB2, CDS1, FAM237A, IDI2, TMEM233, DCDC2, AKR1D1, MTNR1A, NRG1, CCR7, CIITA, HBA1, ARHGEF33, BATF, SLC4A1, ELOVL1, LSS, IRF9, HELZ2, GLRX, LRRC46, HPGD, RRAD, PHGDH, DLK1, PRDM8, GDF3, RUFY4, LCAT

Column: 40104_2024_1049_MOESM1_ESM.xlsx-Table_S7-Table_S7_Differentially_expressed_genes_profiles_between_CC_and_RR_at_D21
Genes (147): G0S2, LAG3, SPEF2, TRIM66, KCNS1, TMEM164, DAZL, ADGRF4, HKDC1, TMEM272, CIART, RPE65, TMEM82, C11orf97, NLGN1, CHAC1, MPP1, CSMD1, STOX1, DAO, TCF24, KIF14, GABRB2, HS6ST3, ELF3, ALDOB, JAKMIP1, NR1D2, LRRC30, SOSTDC1, KLHL14, IFI6, EDARADD, FSTL4, CPOX, ZMAT4, PER3, MTNR1A, CLEC3A, TMEM74, PTN, KCTD20, SLC16A14, ACOT9, IGLL1, SLC38A4, SNORC, NETO2, GNAO1, MZB1, PLPPR4, MMP3, BDKRB2, ENTPD2, RGS8, CNTFR, CNTN4, SLC15A2, MALRD1, SPTSSB, WNT16, ST8SIA2, MX1, FHL2, TMEM171, NGFR, SMPX, TRPM1, ZNF536, HRH3, IGFBP5, MSLN, SCNN1B, SYCP1, SLITRK4, IQCM, PPL, APOA5, CYP26C1, CFAP90, NPAS2, ENKD1, RBFOX1, LY6E, RERG, PDE4B, HAL, TOM1L1, MMP9, IRF7, GRM4, COL12A1, MYO7B, JCHAIN, TMPRSS2, SYT9, PTGDS, NPR1, C14orf180, RTN4R, CHL1, IHO1, CRLF2, FSTL3, GFPT2, TSPAN15, KLHL25, LCN15, THSD7B, CETP, ADAMDEC1, MMP27, FHOD3, FBXO32, AGMO, KCNK3, LRTOMT, PLIN5, PLA2G4F, COL22A1, ROBO2, KIFC1, TRPC3, LACTBL1, EPCAM, EFCAB11, EMB, ADAMTS17, ZNF692, PRUNE2, PHEX, NR1D1, MTFP1, SCN5A, ELMOD1, MYO15A, DUOXA2, H2AJ, OTOG, ARRDC2, KIFC2, CFAP20DC, ART1, HTR4, NXPH2, WFIKKN2, ESM1

Column: 40104_2024_1049_MOESM1_ESM.xlsx-Table_S11-Unnamed_13
Genes (1379): CLINT1, ACKR3, PDE1A, CAPN14, DDX3X, TBC1D15, LRRC18, P2RY1, ANO6, KLHL3, TBL1XR1, SH3BP2, NT5E, HELLS, TMEM17, CCDC112, TSPAN7, GCLC, STK38, RSPH1, TMOD1, ASB18, PDCD4, ANK3, PKD1, ACE, CBFA2T2, PIGT, MAOA, SCG2, RMC1, IMMP2L, RRAGD, LPAR6, IKZF2, ZNF407, FTH1, B4GALNT3, ACOT9, SIAH1, SLC38A4, EHD3, NRTN, KLF7, TRERF1, SH2B2, TTC17, CTBP2, TMEM243, KATNA1, DTNA, TEKT3, ACO2, HS6ST1, PALM2AKAP2, SOX6, RAB5A, ZSWIM6, PGM3, GJA4, MEGF6, CA2, TRIM37, CTH, IRS1, GPAM, PNPLA3, SEC13, KIDINS220, CACHD1, LRBA, PAG1, NRP2, CHRNA5, SMS, SGCD, ASCC3, ATF7IP, FOXK1, LACTBL1, ACYP2, POLR2M, PPP1R3G, PAPLN, INTS6, RAB5C, BRINP1, PPP2R2D, BACH2, ANGPTL3, C2CD2, GOLM1, ZAR1L, CNBP, SCN2B, LAMB3, SVIL, AP2A2, NHLRC2, RUNX1T1, GLG1, PIP4P2, SIRT5, GUCY1B1, XK, HERC1, TENM3, NFATC2, FOXP2, POU2F1, LAMA4, CUL3, PPIB, GNAL, SESN2, ACSL1, VEGFD, PDLIM3, GTF2I, MSRB3, PLCE1, SSH2, ATP6V0D2, LMOD3, ADAMTS3, CRHR2, UGP2, FHOD3, GOLGA3, PDLIM1, TNS4, PTHLH, RASSF7, KDM7A, NREP, NIM1K, ASRGL1, NLRC5, WNT5A, KLHDC7A, VAPB, DRC5, ZC3H14, ADAMTS20, LIFR, CDH13, SLC37A1, MOSPD1, CLTA, KLHL29, RFK, CRLS1, AMER3, IPO8, DGKI, LPIN1, RGS3, RASL12, NOTCH1, RBM24, HSPE1, THUMPD2, ZFX, ATP6V0B, MELTF, ZNF451, PLCXD1, REEP1, ALG6, ESRRB, MBP, SH3TC1, DMAC2, MLXIP, POMK, CDK6, VEGFC, ATP1A1, VWA8, ARPP21, KLHL31, NCAPG2, PRKCA, TTYH3, DUSP29, UROD, LSAMP, CCNH, SOCS3, HPS1, BMP2K, FGF13, SERTM1, STXBP5L, NCEH1, HMGA2, ELAVL1, RBM3, PRKAR1B, PARD3B, RAI14, APBB2, NRK, PFDN1, CASP14, MOCS1, HAUS3, DMD, LRIG1, NFIC, CELF2, TPPP, PREX1, KLHDC2, LIMCH1, PLPPR4, PKNOX2, MLF1, ENAH, PBX1, CFAP90, CCDC124, NEK7, ARHGAP18, TEAD1, MYOM3, CRISPLD1, FOXO1, LAMA5, CPLANE2, LRRC30, STX17, MAP3K15, IL13RA1, SNTB1, CDS2, GALNT1, TWF2, PRKACB, STX1A, TEAD3, RHBDF2, SEMA3C, APOD, COL4A6, CLOCK, FIBIN, NECTIN1, TMEM165, KAZN, IMPG2, ANOS1, PACSIN2, SEMA6B, SLC38A12, ANGPT1, PPP1R1A, SCAMP1, NANS, RASA3, BNC2, HES4, SUCO, JMJD1C, PPP4R1, BTD, RARB, PTK2, BTBD6, JAG2, ATP13A3, CAST, ZMYM4, FOXN3, ESYT2, SUFU, UPP2, PIK3C2G, CREB3L2, CYP3A4, CARMIL1, AMPH, CHURC1, JARID2, PRTFDC1, DYRK2, GNG11, GREB1L, PLD1, TM6SF1, TET3, DIS3L2, ADAMTS9, TANC2, COMT, AGBL1, INO80, KCNE1, RHOBTB3, ZEB1, ZNF143, MAMDC2, H2BK1, TECRL, MYLK4, KNG1, FERMT2, LY75, MEGF10, JAK1, LRRFIP1, MYPN, UBR1, TFB1M, AXIN1, H6PD, MYOCD, FGF6, CDPF1, PRRC2B, LDLRAD3, PRLH, SH3BP4, SLC45A4, PLXNB3, GBF1, LMX1A, TIMMDC1, DAB2, FRMD4A, SLC8A3, NSFL1C, FLRT2, SEMA6D, CDH2, CAPN6, SUPT7L, CD99, NETO1, RAD51B, TNFRSF11B, SPMIP2, PRLR, STARD13, TOGARAM2, CH25H, CLTCL1, WIPF1, HGD, ACO1, ZBTB38, FRA10AC1, RC3H1, SERPINE2, PLEKHO2, STK26, GPHN, RNF128, DDX1, MAPKAP1, TOP1, PKIA, MEF2A, SRPK2, ME1, TRAK1, DIP2C, TLN2, KLHL34, SLC4A7, SLC51A, KIFC1, RFTN2, POLL, OTOG, TNNT3, ADRM1, ATP11C, AHCYL1, RRAS, SGK1, GSG1, CRY1, STYXL2, DISP3, NT5DC3, GNS, KIF13B, METRN, SEPTIN9, DLG5, PACS2, HPSE2, RSF1, VGLL4, DDR1, DMTF1, DOK7, ARHGAP17, TRIO, NEDD4L, PSMG4, MXRA8, NYAP2, KCNK2, NOLC1, FBRSL1, CRH, SEMA6A, SPSB2, ACSM5, PMPCB, UBE2Q2, BCAP29, MAD1L1, PIK3R4, GAB1, BOC, EPHA6, NRXN1, GPR22, CCDC71L, XCL1, DNAJC2, DYNC1I2, ABCC8, GAREM1, CD180, GAP43, SMARCD2, PALLD, IL17RA, TMEM47, RASL10A, PRICKLE2, ANKRD33B, AGTPBP1, HTRA1, CLDN11, BLCAP, PDE10A, MTSS1, SFTPA1, LY86, JPH1, ZC3H12C, SPG7, PLCB4, MAF, PTPRM, ERP44, KHDRBS3, TCF7L2, DCX, ACKR2, RNF19A, GTF2IRD1, SARNP, CDK5RAP2, SFRP5, PLA1A, MATN2, FBXW11, ADGRL2, MMD, MITF, DISP2, TSKU, STK24, LAMB1, NAB1, RALY, FOXN2, IGSF11, RAF1, VPS50, FAM20C, ZBTB20, SRL, HDAC9, SLC7A5, PELI3, WASF2, AMMECR1, SHC1, LRP11, EBF2, EGFR, IRF2, GJC2, KL, TINAG, IGFBP7, SLCO3A1, USH2A, RFLNA, MYBBP1A, SPPL3, ATOSA, ST7, RUFY2, SH3KBP1, KIAA1549, DNAJB11, FOXG1, PRRC1, CACNA2D3, CDH6, LARP4B, GLI3, SLC6A6, SHROOM3, SYNE3, UBE2R2, TRMT5, FAM78A, PPM1A, AGXT2, GUCY1A2, HDGFL3, SEPTIN11, TRAP1, FAF1, RUBCN, ORAI3, NOG, LCA5L, FAM219A, ZNF469, C18orf63, UACA, NRIP1, FBXL5, PMEPA1, VSTM4, COL4A2, ANAPC7, METAP1D, MAN1C1, GFRA2, NEK6, MNT, GAS6, RAD52, FEM1C, RERE, EIF3M, MB21D2, ITPR3, ALDH7A1, MMP16, WBP1L, EGFLAM, PRPF8, PIK3R3, DUSP28, FAT3, LRAT, ZFP36L1, GHITM, MYO7A, LTBP2, CLASP2, TMEM135, BRICD5, FNIP2, ADIPOR2, ITGB1, EFNB1, CLCN4, RANBP10, PRPF40A, IGDCC4, ZMIZ1, PTPRK, ATL2, BCL2, LZTS3, PIK3R1, IFT43, FNDC3A, CTTNBP2NL, B3GNT2, ZDHHC8, PPIL6, BAIAP2, FGD3, DPP10, MSC, ANKLE2, KCTD16, DGLUCY, CNN2, PDSS2, ADAMTS15, ARID1A, SLC44A5, ROCK2, EYA2, IL17C, MOB1A, SNX30, MORN3, LPCAT2, RRAD, GINS2, ACOT13, SAMD11, FRY, CIPC, ZFPM2, TPH2, HEYL, PLCB1, GPX4, ZNF385B, SF3B6, TULP4, UPK1B, UFC1, EOGT, SLC29A1, MEOX1, CMIP, IL15, KIF24, NUP93, FOXK2, SOX11, PANK3, ZNF608, SLC25A33, CHL1, PIAS1, ECPAS, NUP50, MRM1, ALPK2, VLDLR, SNCG, ZNF423, LEUTX, TLE1, SH2B3, TNRC6A, DSCC1, LRRC8D, TRAPPC3, SUSD6, CIAO2A, MACROH2A1, MGLL, SLC44A3, KLHL9, XPO4, GSK3A, DIRAS2, SGCG, TNNC1, CA12, NOL7, TRPV2, CACFD1, VAC14, EDC4, WDR33, ADAM12, TRIM2, HELZ, MC3R, PTP4A3, AKT3, MARK1, SLC17A5, BMPR1A, CHD9, TCF25, AKR1D1, RAD54L2, SSU72, RUBCNL, OTUD1, SLC25A26, PHLDB2, FARS2, SCAI, METTL21A, FBXL4, RFX4, USP3, TMEM278, JDP2, DPP4, ARRDC4, RASSF8, EPB41L2, BMPR1B, KCNJ1, SNX9, DCTD, DCLK2, TNIK, LTBP1, PLEKHB2, TTC7A, GABRR3, IGFBP3, CRB1, REG4, MYL10, PIK3IP1, PRPS2, ODAD2, TRIB2, CYRIB, TRIM54, RBM33, BEST3, CASZ1, CLIC5, SEMA7A, RAB11FIP4, GATB, TIMP4, RFC3, CHGA, HABP4, B3GAT1, DNAJC7, PADI2, NFATC3, ARHGEF10L, RTCB, RBFOX1, RBMS3, XPR1, FZD7, MRAS, NPEPL1, FAM120A, TMPO, TMEM164, MSI2, RAB17, PROM2, ST3GAL4, RASL11B, SLC38A8, ZCCHC24, DKK3, COL10A1, TACC2, GSE1, GET4, ZNF217, C17orf58, THAP10, IFRD1, CAMTA1, ST8SIA5, TBL1X, BBOX1, RBMS1, PLN, DLC1, SMYD3, PLCXD2, NCOA2, MTMR7, LRRC3B, ADAMTS12, STOX2, RCN1, PON1, ADGRG1, LEMD3, ZFHX3, MCF2, PDK3, MIGA1, ACVR2B, G0S2, MYLK2, ACTC1, ZNF462, GTPBP1, ARHGAP1, MAT1A, ABHD2, CHRM4, MYOF, KAT6B, ANK1, DHRS9, KHDRBS1, KIAA1614, MYOM2, DDI2, HS3ST5, OSBPL8, SETD3, DAO, ZDHHC15, C1QTNF5, FHIT, TPP2, SERGEF, DAB1, EEF2K, TRABD2B, RBP1, DIPK1B, MBTPS2, CLCN1, GPM6B, PRDX4, WDFY2, ZNF385D, ARHGEF26, METTL18, KALRN, LRTM1, ZNF609, CTNND1, RAD1, ZMAT4, DNAAF9, NCOR2, MAGI1, C11orf24, BMPR2, SRBD1, FANCG, SMAD1, SERTAD2, CAMK2D, RORA, AGPAT3, ETF1, SMOX, TAB3, TLDC2, KCNC1, USP25, ST3GAL1, TTLL5, ETS1, DENND5B, NFIB, ECI2, PPP1R7, SMIM29, ADAMTSL3, TPD52, SP3, PDE7B, UBE2G1, TMEM200B, AQP8, NEUROD6, SLA, TPP1, SAR1B, LETM1, ABCC1, ROPN1L, SLC35F3, APOA5, IGF2BP3, NEBL, VRK1, SMTNL2, ARHGAP20, AHCTF1, CEP85L, ARHGEF7, GPD1L, RBM20, ENDOU, CABLES1, SORBS1, ATP4B, SPNS3, FGFRL1, GRIN2A, HS6ST2, SMAP1, RETREG1, RUSC2, DYSF, BRAP, CPM, SACS, FIGNL2, HIGD1C, WFDC1, CDADC1, RCHY1, MICALL1, UBR3, ALK, LINGO1, SLC26A9, SPRYD7, BNC1, ABRAXAS2, YPEL5, HERC2, HOMER3, TBC1D4, CRIP2, NCF4, P2RX5, TPM2, ACSL5, DOCK11, COMMD10, TBC1D1, KCND3, BASP1, SLC35E3, ALX4, PDE1C, ENHO, SOBP, GULP1, CHN2, DCN, EBF3, CASQ2, CYSTM1, RPL7, HECW1, BCHE, LONP2, HDAC4, RAP1GDS1, PNRC2, EMP2, KIF14, TMEM259, ZNF704, KCNMA1, SLN, TG, DTX4, FHL3, SLC25A46, PRIMA1, ASB2, ITFG1, MOB2, ADD3, DENND2D, ENDOD1, PDE4D, SP4, BCAS3, ZNF319, YWHAQ, COL9A1, DDAH1, PEAK1, PDCD1LG2, TRAF6, PDZRN3, SPAG17, SMIM13, MSI1, LARGE2, GRB10, SPATS2L, MYL1, TTLL7, ARIH1, FAM120B, NFE2, KSR1, ACE2, PCDH9, PAK1, CCDC171, ZNF692, MYL6, ELP3, FBXO34, TNFRSF6B, ABHD6, HS1BP3, SLC10A7, MGAT5B, DZIP1, MICU2, DKK2, CDH4, CD151, DST, ZCCHC7, NDFIP1, VSTM2B, ESRRG, ADPRH, PLPPR5, FILIP1, CACNA2D1, PPP1R3C, CFAP20, PLIN2, SEMA4G, BTBD7, PRKCE, ALCAM, GRAMD1B, RGS2, TSPAN4, DNAJB12, TP63, TNPO1, LRRTM4, NIN, SBK1, TEX2, STK3, BEND5, CDKN1B, PLK4, PITPNM3, ZNF438, PIKFYVE, UMODL1, BICD2, PSPC1, NAA30, PKDREJ, SYNE2, TGM2, REL, MTMR3, JADE1, EIF4E, ACTN2, TNFRSF13B, SIK3, EGF, DPH7, MXI1, BCKDHB, ANKRD9, TBC1D14, LIMD1, ACAA2, ANKRD13C, TIPE3, GAREM2, WWC1, MCOLN2, SASH1, NET1, RASSF3, ZNF618, MAGI2, UNK, TTC36, SLC20A2, PRR33, LGALS3, PLAGL1, ABLIM2, WIPF2, EIF2S2, PRKAG3, SH3PXD2A, PLEKHA6, KLF12, DUSP6, C2CD3, PPARGC1A, CHGB, SH3D19, NEXN, GASK1B, UBAP1, ENTREP1, NFIA, TMCC1, MIER1, DIAPH3, ADGRL4, RGS4, ADAM22, SSBP3, MEMO1, STK11, CRMP1, MTUS1, NHSL2, DOK5, DENND1B, IGF1, CNNM2, MSL2, CAPN5, MFN2, PDCD5, ADAMTS2, FBXL3, AGBL4, TNS1, CASK, CAMKMT, HSD17B12, HIBADH, ESCO1, PCP4, GPC4, SDK1, PLPP1, CDC42, NUP54, UTRN, SRFBP1, RAI2, MCM3AP, PRDM16, ANGPT2, KTN1, WNT4, SRGAP1, CDC42EP3, CACNA2D4, CRELD2, CALD1, MTHFS, RNF216, GSC, MAPK12, TMEM208, STEAP3, CMYA5, PCM1, SMURF2, CRISPLD2, MID1, PDE7A, MYC, PITPNM1, STAU1, SAMSN1, LRTM2, NAV2, POMGNT2, HADHA, ERBB4, IL17RD, RASEF, PTH2R, CTBP1, KIF21A, SYNPO2, AMPD3, SNX22, FLNB, RGS12, GPC1, EML4, KDM4A, N4BP2, BIK, ANO5, STK10, KCNMB2, HIP1R, FLVCR2, CACNG5, ALKBH3, ITGBL1, CCDC3, AFG2A, FHL1, PSTPIP1, FSTL3, F5, FZD5, RHOU, TTLL4, KCNJ12, SLC4A4, METRNL, RIPOR1, SH3RF2, ATP5ME, RBPJL, PMS1, IL11RA, RREB1, TMEM65, MLIP, MIMS1, ADGRB1, CADM1, ELOVL6, NSMCE2, R3HCC1L, CISH, DZIP1L, NT5DC1, HYI, RBM15B, ST6GALNAC2, TEAD4, TNKS2, NRG1, MEX3B, TAL2, RERGL, ANKRD28, TERF1, SEPTIN8, SEC22B, HTR1B, MPRIP, SETD2, GPAT3, BZW2, PLEKHA7, SLC36A4, C6orf89, LMOD2, TIMP3, PMM1, KIAA0408, WNK2, MAML3, YPEL1, STAG3, PTPN21, CXCL12, INPP5A, EXD3, STBD1, MMEL1, FGF14, ARL4C, ZHX3, SLC2A10, ATRNL1, ZSWIM5, DIXDC1, BRD3, TSN, STYX, NFKB1, PGM1, ITGB1BP2, ADAP2, NAV3, ARID5A, ZBTB46, SPATA13, AMOTL1, HIC2, TENT5B, DENND4C, NXPH2, NR2F2, CD109, COL25A1, HDAC7, ASB11, PLOD1, ACAT1, MYL2, THAP5, DLG1, RAB4A, ANKMY2, RASAL2, PLAAT1, IGF1R, RAVER2, MAP2K6, CYP2D6, MAPT, CCDC69, GALNT18, GRXCR1, VMA21, GPRIN3, PITX2, SOCS5, MAPKBP1, ABLIM1, GNPTAB, MYH11, CEP63, LUC7L2, CHST9, FSTL4, BTRC, ERGIC1, EYA1, ABCG1, RAI1, GSG1L, RHOQ, TRAPPC9, ADH6, NUMB, DPF3, DOK6, AFAP1, PRTG, HIPK2, CD164, PTPN1, RBFOX2, C4A, SEMA5B, RPL34, APCDD1L, BCL9L, ORM1, MYOG, ZEB2, GJA8, NEB, GAPVD1, B3GNT5, SPEF2, GHR, PPP6R3, CYTH4, SERBP1, KIAA0319L, FHL2, SAXO6, ITGA9, CCSAP, APLP2, TNFAIP2, ARHGEF1, RAPGEF5, TSPAN5, WNT9A, PPFIBP2, CETP, TMED10, PHYKPL, THADA, AKAP13, PODN, USP53, PAK3, MPG, ZFAT, RPL29, GPD1, CDV3, DAPP1, ZFYVE9, PHF3, MYO7B, GALNT2, DCLK1, GBE1, RFX6, PARP16, CTTNBP2, FAM181A, MTHFD1L, TGFB2, AKAP7, CCM2, TAF3, GABRB3, AK5, GRTP1, GINS1, GREM2

Column: 40104_2024_1049_MOESM1_ESM.xlsx-Table_S13-Unnamed_2
Genes (177): CDH10, DHCR24, SMPX, DUSP26, TAL2, CYP51A1, SLC38A4, KIF5C, PER2, MYOZ2, GRM7, SASH3, PRIMA1, KIFC1, WDCP, SERPINF2, LSS, SQLE, TINAG, NETO2, NXPH2, TMEM164, SOBP, IRF9, GDAP1, ELFN1, F5, SLC4A8, ACOT9, GPC6, TGFB3, ADAM19, KIF14, SAMSN1, RUNX1, APLNR, KCNC2, DNAJC6, P2RY1, FIGNL2, ZNF692, SCG2, FOS, ELN, GPCPD1, MYO7B, SAXO1, ACSM5, AKR1D1, FAM237A, NT5E, ZMAT4, SPON2, PKP1, DMRT1, MICAL2, FOXO1, FGF6, ZFAND5, TRPM1, DUSP6, TP63, MYC, LACTBL1, PLAAT1, SNTB1, RGCC, OTOG, RYR2, LMOD2, PTCH2, CERS1, RASSF5, ANKRD66, ANGPTL4, IL1R2, DYNLL2, CHRM4, NRG1, TMEM268, KLHDC8A, IFT43, KCNH2, APOA5, FHL1, KCNQ2, TENM2, SOCS3, ABRA, ARHGEF1, TRHDE, THSD7B, SCN2B, MELTF, FABP6, PRPS2, LAPTM4B, GJD2, CETP, RASAL3, NLGN1, WNT9A, PPDPF, NR1D1, LHFPL5, BAALC, GNAZ, LRRC30, RRAD, TTC7A, H1-0, HDAC9, SOSTDC1, AQP1, TCERG1L, RASSF7, ANKRD9, MTTP, RSPH3, MUSTN1, FHL2, CHL1, ELF3, FBXO32, H2AX, IRF7, GLUL, CFAP90, PRKAA2, ACTC1, DNAJA4, PITPNM1, MTNR1A, PROKR1, SH3BGRL2, FRMPD4, CRB1, CCDC3, SPSB1, RIMBP2, CSMD1, PARVB, ARL11, RBFOX1, SH3BP5, MB, MATN2, UMAD1, CDC20, KL, UTS2R, MYL10, HBA1, LCA5L, G0S2, MYADML2, SPEF2, PLIN2, IGF2BP3, GHSR, MME, EMILIN3, COL4A6, PITPNM3, FDPS, KLHL30, IKZF2, F9, MCF2, DCSTAMP, KBTBD12, KCNK3, FSTL4, FSTL3, HSPB7, ARK2C, CRTAM
